Paper: PMC5952250
Gene lists read by software from the paper's tables and supplementary files (Rummagene). Names were converted to human gene symbols, whatever the organism studied; row order is not kept.

Column: mmc8.xlsx-iFOT_of_588_proteins-genesymbol
Caption: Table S2Sheet 1: Relative abundances (iFOT) of 7408 proteins in all groups; Sheet 2: iFOT of 588 differentially expressed proteins in all groups; Sheet 3: iFOT of 68 proteins in all groups. Abbreviations: CTL, healthy controls; LC, lung cancer; BC, bladder cancer; CCA, cervical cancer; CRC, colorectal cancer; EC, esophageal cancer; GC, gastric cancer; COPD: Chronic Obstructive Pulmonary Disease
Genes (585): ABCD3, ABCF1, ABCF3, ABHD12, ACAA1, ACAP2, ACAT2, ACE2, ACOT11, ACSL3, ACSS2, ACTBL2, ACTG1, ACTN2, ACTN4, ACTR3, ADGRF1, ADH1C, AGPS, AGTRAP, AHNAK, AK1, AKR1E2, AKT2, ALDH3A2, ALDH5A1, ALDOB, ALOX12, ALOX15B, ANGPTL2, ANKFY1, ANXA4, ANXA9, AP1M1, AP1S1, AP3B1, AP3D1, APCS, APOH, AQP2, ARCN1, ARG1, ARHGAP18, ARHGEF10L, ARL6, ARPC1A, ARPC1B, ARPC4, ARPC5L, ARSF, ARSL, ASMTL, ATIC, ATP1A1, ATP1B1, ATP5MK, ATP6AP1, ATP6V0D2, ATP6V1B1, ATP6V1D, ATP6V1E1, B4GALT5, BCKDHA, BCR, BLVRB, BUB3, C1QB, C1QC, C9, CAD, CAND1, CAP1, CAPN1, CAPN2, CAPN5, CAPN7, CAPZA2, CAPZB, CARMIL1, CAT, CCT3, CCT4, CCT5, CCT7, CCT8, CD151, CD177, CD55, CD59, CD68, CD81, CDC42, CDC50A, CDH16, CEACAM1, CEACAM7, CEP104, CETP, CFI, CHMP2A, CLIC4, CLN3, CLRN3, CLTC, CLTRN, CMBL, CNFN, COL4A2, COMT, COPA, COPB1, COPG1, CORO1B, COX4I1, CPS1, CPVL, CR1, CRABP2, CRAT, CRCT1, CRIP2, CRISP3, CRNN, CRP, CSTB, CTNNA1, CTNNB1, CTNND1, CTSA, CTSH, CTSZ, CUL3, CUL5, CYFIP1, CYP4F22, CYRIB, CYSTM1, DCDC2, DCTN3, DDAH2, DDX1, DDX39B, DDX3X, DECR1, DHRS7B, DHRS9, DHX9, DIAPH2, DIRAS2, DNAJC13, DNAJC3, DNAJC5, DNM1, DNM1L, DNM2, DNM3, DNPEP, DSC2, DSG3, DSP, DSTN, DYNC1H1, DYNLL1, DYRK2, EEF1G, EEF2, EFEMP1, EIF2S1, EIF2S3, EIF3E, EIF3F, EIF4A2, ENO3, ENOSF1, EPS8L2, ERMP1, ERP44, ESYT1, ETF1, EVPL, EXOC3, EXOC7, F7, F9, FABP1, FAH, FASN, FBP1, FCSK, FERMT2, FGA, FGB, FGG, FGL2, FKBP4, FLG2, FLII, FLOT1, FNTA, FOLR1, FSCN1, FTCD, FTH1, FTL, GAL3ST1, GALC, GALNT3, GART, GC, GCN1, GDA, GDF15, GFPT1, GHITM, GIPC1, GJB1, GK2, GLMP, GLUL, GM2A, GMPR2, GNAI1, GNB2, GNE, GNL1, GNS, GPC4, GPR155, GPX4, HACD2, HEXA, HEXB, HGD, HINT3, HK1, HLA-A, HMOX1, HNRNPA0, HNRNPA1, HNRNPH1, HNRNPK, HNRNPU, HPGD, HSP90AA1, HSP90AB1, HSP90B1, HSPA4, HSPA9, HTRA1, IARS2, IGLL5, IL18, ILK, IMPA2, IMPDH2, INPP1, IQGAP1, ITCH, ITGAV, JUP, KATNAL2, KIF12, KIF3A, KIF5B, KMO, KPNB1, LAMTOR1, LANCL2, LAP3, LARS1, LDHA, LMAN2, LONP1, LRRC47, LTA4H, LYZ, MAB21L4, MACROH2A1, MAPK1, MAPK15, MAPK1IP1L, MAPK3, MELTF, MFGE8, MFSD8, MGST3, MME, MMP7, MOGS, MPDU1, MT-ND5, MTCH1, MTHFD1, MUC5B, MVB12A, MVK, MYLK, MYO1C, MYO1D, MYO3B, MYO6, NACA, NAPSA, NARS1, NCCRP1, NCSTN, NDRG2, NDUFA12, NHERF1, NHLRC3, NIBAN2, NIT2, NLRX1, NPEPPS, NQO2, NRAS, NSF, NSUN7, NT5E, OSBP, OSTC, P4HB, PA2G4, PABPC1, PAFAH1B1, PARD6B, PBLD, PCBP1, PCK2, PCYOX1, PDCD6IP, PDE12, PDHB, PDLIM5, PDXP, PDZK1, PDZK1IP1, PEF1, PERP, PFKL, PFN2, PGAM1, PGD, PGK2, PGLYRP1, PGM2, PGRMC1, PHGDH, PHLDA1, PKD2, PKN2, PKP1, PLCD1, PLEKHF1, PLS3, PLXNB2, PNMA2, POR, PPL, PPME1, PPP2R1A, PRDX3, PRG2, PRKAG1, PRKCD, PRKCZ, PROZ, PRSS8, PRXL2B, PSCA, PSMA1, PSMA2, PSMA5, PSMB1, PSMB2, PSMB3, PSMC1, PSMC4, PSMD2, PSMD7, PTGDS, PTGES3, PTGR1, PTK6, PTTG1IP, PURA, PYGB, PYGL, QPCT, RAB14, RAB15, RAB1B, RAB29, RAB32, RAB33B, RAB4A, RAB5A, RAB6A, RAB7A, RAC1, RACK1, RAN, RAP1GDS1, RBM47, REEP5, RHOA, RHOB, RHOC, RHOG, RIDA, RNASET2, RNH1, RNPEP, RPL10, RPL18A, RPL21, RPL23, RPL24, RPL3, RPL4, RPL5, RPL8, RPS12, RPS13, RPS16, RPS18, RPS2, RPS20, RPS23, RPS3A, RPS5, RPS7, RPSA, RTKN, S100A10, S100A7, SACM1L, SCAMP2, SCEL, SCP2, SCRN2, SDCBP, SEC11A, SEC13, SEC23A, SEC23B, SEC24C, SEC31A, SECTM1, SEPTIN10, SEPTIN9, SERINC2, SERPINA3, SERPINB6, SERPINB8, SERPIND1, SERPINF2, SFN, SFPQ, SH3BGRL3, SH3GL1, SH3GLB2, SKIC3, SLC11A2, SLC22A5, SLC22A8, SLC25A11, SLC25A24, SLC25A4, SLC25A6, SLC2A13, SLC2A8, SLC34A2, SLC44A1, SLC44A2, SLC47A1, SLC47A2, SLC49A4, SLC5A11, SLC6A8, SLC7A8, SLC9A3, SLK, SMARCA2, SMO, SMS, SNAP23, SNX17, SNX18, SNX6, SOD3, SPCS2, SPON2, SPPL2A, SPRR1B, SPRR3, SPTBN2, SPTBN4, SQOR, SSH3, ST13, STAT3, STK25, STK39, STOM, STX7, STXBP3, SUCNR1, SULT2B1, SYK, SYNPO2, TALDO1, TAPBP, TARS1, TC2N, TCP1, TES, TFG, TGFBR3, TGM2, THEM6, TJP1, TJP2, TKT, TM9SF3, TMBIM1, TMEM106A, TMEM160, TMEM201, TMEM256, TMPRSS11B, TMPRSS2, TMT1A, TNFAIP2, TNPO3, TOM1, TPMT, TPT1, TRAP1, TRIM25, TRIM29, TRIP6, TSPAN1, TSPAN3, TSPAN9, TTC39B, TTLL12, TTYH3, TUBA1C, TUBAL3, TUBB8, TXNDC5, UBA1, UBA6, UBXN6, ULK3, UMOD, UMPS, UNC5CL, UPK1A, USP14, VAT1, VCL, VCP, VIL1, VPS26A, VPS35, VPS36, VPS4A, VPS4B, VPS53, WASF2, WASL, WDR1, XPNPEP1, XPNPEP2, XPNPEP3, XPO1, XPO7, XRCC5, YES1, YWHAE, ZG16B, ZMPSTE24, ZNF185
